Source: Rummagene, which extracts columns of genes from supplementary tables. Genes are given as human symbols even where the study used another organism, and not in the table's order.

Genes (11): ABCB11, BAAT, CYP7A1, CYP7B1, CYP8B1, FGF19, FGFR4, NR1H4, SLC10A1, SLC10A2, SLC27A5
Column: Data_Sheet_1.docx-0-Gene
Caption: subjected to real-time PCR with an Mx3000P Real-Time PCR System (Stratagene, USA). The primers (**Supplementary Table 1**)  Click here for additional data file

Paper: PMC10229839
